Paper: PMC3118922
Source: Rummagene, which extracts columns of genes from supplementary tables. Genes are given as human symbols even where the study used another organism, and not in the table's order.

Column: nihms284903.nxml--Name
Caption: AA74-1-treated cells. The resulting collection of ~25 proteins represented candidate APEH substrates (Fig. 6a, **Table 1**)  SILAC ratios for the top-25 most substantially altered proteins from N-terminal labeling proteomic analysis of AA74-1-treated T-cells. Shown are ratios for N-terminal-labeled and enriched peptides from AA74-1 or AA39-2-treated (1 nM, 6 h) versus DMSO-treated T-cells, as well as ratios for these peptides from unenriched proteomic analyses of AA74-1-treated T-cells. Asterisks mark proteins that have been previously determined to be N-terminal acetylated27,28. Bars represent the median values ± s.d. of light/heavy-ratios for the multiple peptides observed for each protein, n = 3NDRG1EG665937CCDC97*LARP4*ARHGEF25830457O10RikFBXO7NIBANS100A4*S100A6*PTPN18NDUFV2SERF2SKP1ATMSB4X*1200013B08RikPAIP2BFDX1PAIP2*LARP1*OXSR1TPI1TFG*UQCRHEFHD2*
Genes (13): FBXO7, TPI1, PAIP2B, SERF2, NDRG1, NDUFV2, SKP1, UQCRH, NIBAN1, ARHGEF2, PTPN18, OXSR1, FDX1
